Source: Rummagene, which extracts columns of genes from supplementary tables. Genes are given as human symbols even where the study used another organism, and not in the table's order.

Genes (6): FANCA FANCC FANCG SNX5 STAT1 ZBTB32
Column: ANE2012-425814.nxml--Protein_name
Caption: an aberrant redox metabolism that translates into ROS-mediated DNA damage and cell death (see **Table 1**)  List of FA protein partnersFAZF[44]FANCC[60, 112]FANCAcdc2STAT1[79, 82, 112]REDFANCGSNX5

Paper: PMC3378961
